Gene lists read by software from the paper's tables and supplementary files (Rummagene). Names were converted to human gene symbols, whatever the organism studied; row order is not kept.

Genes (16): BAX, PPARG, CEBPA, CEBPB, BCL2, TNFRSF1A, GAPDH, CASP8, TNFRSF1B, CASP3, CASP9, FOS, HNRNPA1, NFKBIA, RELA, TUBA4A
Column: srep12580-s1.pdf-5-Antibody_Phosphorylation_Site
Caption: Supplementary Information

Paper: PMC4518222
